Source: Rummagene, which extracts columns of genes from supplementary tables. Genes are given as human symbols even where the study used another organism, and not in the table's order.

Genes (6): CD274 CHEK1 ITCH KRAS MCL1 RRM2
Column: 12943_2022_Article_1696.nxml--Targeting_ligand
Caption: as vascular barriers, complicates the delivery of siRNA to the tumour and adjacent cells [11**2**]  Application of siRNA and chemotherapeutics combination strategies in the therapy of pancreatic cancerHIFIαKRASMcl-1RRM2PLK 1ITCHPD-L1CHK1Notch-1 and KRAS

Paper: PMC9835391
